Paper: PMC6436085
Gene lists read by software from the paper's tables and supplementary files (Rummagene). Names were converted to human gene symbols, whatever the organism studied; row order is not kept.

Column: Table_1.XLSX-Table_S1-Neurospheres
Caption: nucleus was stained with DAPI. Slides were mounted using Pro-long Gold antifade reagent (Invitrogen) (**Supplementary Table S12**)  List of antibodies used for validation of proteomics data  Click here for additional data file
Genes (922): AARS1 AATF ABCD3 ABLIM1 ACADSB ACLY ACOX1 ACTB ACTC1 ACTG1 ACTN4 ACTR3 ACYP1 ADAM9 ADD2 ADNP ADPRS ADSL AGPAT5 AGPS AHCY AHSA1 AIMP1 AK2 AK4 AKAP12 AKAP8L ALDH6A1 ANK3 ANKFY1 ANP32E ANXA1 ANXA2 ANXA5 ANXA6 AP2B1 APEH ARFGAP2 ARFGAP3 ARHGAP1 ARHGEF18 ARID3B ARL3 ARMC9 ARMCX3 ARPC1A ARPC1B ARRB1 ASAH1 ASH2L ASPSCR1 ATAD1 ATAT1 ATE1 ATG16L1 ATG2B ATG3 ATG4B ATP5F1B ATP5PO ATP6V0A1 ATRX ATXN2 B3GAT3 B3GLCT BAG4 BASP1 BAZ1A BCKDHB BLMH BMS1 BPGM BPTF BRD1 BRD9 BTF3 BTF3L4 C19orf53 C3orf38 CAB39 CACYBP CADPS2 CAPN2 CAPZB CAST CAT CBS CBX2 CBX5 CCDC50 CCDC59 CCT2 CCT7 CCT8 CD59 CDC73 CDK11B CDV3 CENPH CENPV CEP192 CHAC2 CHAF1A CHAF1B CHD8 CHKB CHML CHMP4B CHORDC1 CIP2A CIRBP CISD2 CKAP2 CKAP5 CLASP1 CLIC1 CLINT1 CLSPN CLTC CLU CMBL CNDP2 CNOT3 CNP COL11A1 COL1A1 COL3A1 COLGALT2 COMMD7 COMMD9 COPB2 COPG1 COPS3 CORO1B COX4I1 CPNE2 CPT1A CRABP2 CRACD CRB2 CREBBP CRK CRMP1 CRTAP CRTC1 CRYZ CRYZL1 CSK CSNK1G3 CSNK2A2 CSRP1 CSRP2 CTCF CTDSPL2 CTH CTNNA1 CTNNB1 CTNND1 CTNND2 CUL7 CWC15 CXADR CYC1 CYCS CZIB DAG1 DBN1 DBX1 DCLK2 DCP1B DCX DDB1 DDX20 DDX24 DDX39B DDX42 DDX5 DEK DENND11 DERA DERL2 DGKZ DHFR DHX15 DHX57 DIPK2A DKC1 DLAT DLGAP4 DNAJA1 DNAJA2 DNAJB1 DNAJB2 DNAJB4 DNAJC10 DNAJC11 DNAJC3 DNAJC7 DNAJC8 DNM2 DNMBP DNMT1 DNMT3A DNMT3B DNTTIP2 DOCK11 DPPA4 DRAP1 EARS2 ECHS1 EEA1 EED EEF1A1 EEF1B2 EEF1E1 EEF2 EFNB1 EHD4 EI24 EIF2AK4 EIF2B2 EIF2B4 EIF3A EIF3G EIF4A1 EIF4A2 EIF4B EIF4H EIF5 EIF5A EMC1 EMC2 EML4 ENAH ENSA EPB41 EPB41L2 EPHA2 ERBB2 ERI3 ERP29 ERP44 ETFDH EXOC1 EXOC4 EXOSC8 F11R FABP5 FADD FAH FAM107B FAM117B FAM133B FANCI FAS FAU FBH1 FBLN1 FBXW11 FEN1 FKBP3 FKBP4 FLII FLNB FLNC FNTA FST FTO FUBP1 FUBP3 FUS GALNT1 GBA1 GBE1 GDI2 GFPT1 GFUS GGCT GIGYF2 GINS2 GIT1 GLDC GLI2 GLOD4 GMFB GMPPB GMPR2 GMPS GNL1 GNL2 GNPAT GOLGA3 GOLGA7 GOLGB1 GOLM1 GOSR1 GPM6B GPR180 GPX4 GRHPR GRN GSK3A GSN GSPT1 GSR GTF2B GTF2I H1-10 H1-2 H1-3 H1-4 H1-5 H2AC18 H2BC21 HARS2 HDAC1 HDGF HEATR5B HELLS HEXB HIKESHI HINT1 HK1 HM13 HMG20A HMGA1 HMGB1 HMGB2 HMGB3 HMGN1 HMGN3 HMGN5 HMOX2 HNRNPA3 HNRNPC HNRNPD HNRNPDL HNRNPUL1 HOXB8 HP1BP3 HPCAL1 HPF1 HPRT1 HSD17B10 HSD17B4 HSP90AA1 HSP90AB1 HSP90B1 HSPA1B HSPA4L HSPA5 HSPA8 HSPA9 HSPB1 HSPD1 HSPH1 HUWE1 HYOU1 IFIT5 IFRD1 IGF1R IGF2R IMMT ING1 ING4 INS IPO5 IQGAP1 ISYNA1 ITGB8 ITSN1 JUP KARS1 KAT7 KCTD12 KDM1B KDM3B KIF11 KIF15 KIF20A KIF21A KIF23 KIF3A KIF3B KNTC1 KPNA1 KPNA2 KYAT1 LAMB1 LAMC1 LARP4B LARP7 LDB1 LDHB LGALS1 LIFR LIG1 LIMA1 LIMS1 LMAN1 LMNB1 LPL LRIG1 LRP1 LRRC59 LRRFIP1 LRRN1 LSAMP LSM14B LTA4H LTBP1 LUZP1 MAEA MAGED1 MAGED4 MAP1B MAP2 MAP2K1 MAP4 MAP4K4 MAPK10 MARCKS MARCKSL1 MASTL MAT2B MCCC1 MCM3 MCM4 MCM6 MDK MEAF6 MED16 MEGF10 MFAP1 MGST1 MON2 MORF4L1 MOV10 MPI MRPL19 MRPL41 MRPL49 MRPS10 MRPS22 MRPS23 MRPS26 MRPS27 MRPS31 MRPS5 MRTO4 MSANTD2 MSH2 MSH6 MSRB2 MTAP MTCH2 MTIF3 MTREX MTTP MYH10 MYH9 MYLK MYO10 MYO9B MYOF NACA NAP1L1 NASP NBAS NBEA NCAM1 NCAPH NDNF NDRG3 NDUFA10 NDUFA9 NDUFAF1 NDUFB11 NDUFB3 NDUFB5 NDUFB7 NDUFV2 NEDD1 NEDD8-MDP1 NEFL NELFA NFXL1 NGLY1 NHLRC2 NISCH NLE1 NME1 NME2 NME7 NMT1 NOLC1 NOP53 NPTN NRP2 NSD2 NSDHL NSUN5 NT5DC2 NTPCR NUB1 NUCLEOLIN NUDT21 NUDT4 NUF2 NUMA1 NUP54 NUP85 NUP98 NVL NXF1 OAT OGA OGT OSBP OSBPL1A P3H3 P4HA1 P4HB PABPC4 PACSIN2 PAICS PAK1 PAK2 PALM PARVA PBRM1 PBXIP1 PCBP1 PCBP2 PCBP3 PCCA PCLAF PCNP PDAP1 PDCD10 PDCD4 PDCD5 PDCD6IP PDIA3 PDIA4 PDIA6 PEBP1 PFDN6 PFKM PGD PGP PHB1 PHF3 PHF5A PHPT1 PI4K2A PIH1D1 PIK3C2B PIK3C3 PIMREG PIN4 PIP4K2A PIP4K2C PITPNA PITPNB PKM PKN2 PLAA PLEKHA5 PLEKHA7 PLIN3 PLOD1 PLOD3 PLS3 PNN PNPO POFUT1 POLA1 POLD3 POLE4 POLR2E POLR2F POLR2G POLR2J POSTN POTEI PPA1 PPA2 PPIE PPIH PPM1G PPME1 PPP1R14B PPP2CA PPP2R3A PPP2R5C PPP6R3 PRDX1 PRDX2 PRDX4 PRDX5 PRIM2 PRKAR1A PRKDC PRMT1 PRPF6 PRRC2B PRRC2C PRSS1 PRSS3 PSIP1 PSMA4 PSMA6 PSMB2 PSMC6 PSMD1 PSMD13 PSME1 PSME3IP1 PSMG1 PTCD3 PTGR1 PTK7 PTMA PTMS PTN PUDP PURA PYGB PYM1 QPRT RAB14 RAB1A RAB23 RAB32 RAB3GAP2 RAB5B RAB7A RABGEF1 RAD23B RAD50 RAE1 RALBP1 RANBP3 RANBP9 RAP2B RASSF2 RBM12B RBM27 RBMS1 RBMXL1 RCOR3 RELCH REXO2 RHOG RIC8A RIC8B RIF1 RIPK1 RND3 RNF25 RNF7 RNH1 RNMT RNPEP RNPS1 RP2 RPA1 RPL10A RPL12 RPL13A RPL15 RPL17 RPL18 RPL18A RPL21 RPL23A RPL26 RPL29 RPL3 RPL30 RPL31 RPL35A RPL36A RPL36AL RPL37 RPL37A RPL38 RPL4 RPL5 RPL6 RPL7 RPN1 RPRD1B RPS10 RPS12 RPS13 RPS16 RPS24 RPS25 RPS27A RPS4Y1 RPS5 RPS6 RPS6KA3 RPS7 RPS8 RPS9 RPSA RRM2 RRM2B RSF1 RSRC2 RTF2 S100A11 S100A13 SACM1L SACS SAE1 SAFB SAFB2 SALL4 SAP30 SBDS SCAF11 SCAMP1 SCAMP3 SCCPDH SCFD1 SCUBE3 SDCBP SDF2 SEC31A SEL1L SELENOK SENP1 SERBP1 SERPINH1 SF3A1 SF3A2 SF3B1 SGF29 SGO2 SGPL1 SH3BGRL SHMT2 SIN3A SKIC2 SKIC3 SLC25A10 SLC25A20 SLC25A4 SLC4A1AP SLC5A3 SLIRP SLTM SMAP1 SMARCA5 SMARCAD1 SMARCAL1 SMARCE1 SMC2 SMC3 SMC4 SMN1 SMPD1 SMTN SNRNP200 SNRPA SNRPD2 SON SPAG5 SPARC SPATS2L SPCS1 SPCS2 SPOUT1 SPTAN1 SQSTM1 SRGAP2 SRP68 SRPK2 SRPRB SRRM1 SRRM2 SSRP1 STAG2 STAT3 STIP1 STK38 STK39 STMN1 STOML2 STRBP STRN4 STX12 STX5 STXBP4 SUCLA2 SUCLG1 SUGP1 SUMO2 SYNE2 TACC2 TACC3 TADA3 TAF12 TAGLN TALDO1 TBL2 TCF20 TECR TFG TFRC TGFB1I1 THOC1 THOP1 TIGAR TLE1 TLN1 TLN2 TM9SF3 TMA7 TMED10 TMEM263 TMEM43 TMSB15A TMT1A TMX1 TMX2 TMX3 TNIK TOM1 TOMM40 TOP2A TP53 TP53BP2 TPI1 TPM3 TPM4 TPPP3 TPR TPX2 TRIM2 TRIM25 TRIM3 TRIM32 TRIM33 TRIP12 TRMT5 TRO TSLIG3A TSN TSNAX TSR1 TTC1 TTC28 TTC38 TUBA1B TUBA1C TUBA4A TUBB2B TUBG1 TUFT1 TUT4 TXLNA TXN TXNL4A TXNRD1 UAP1 UBA2 UBAP2L UBE2F UBE2G1 UBE2I UBE2M UBE2N UBLCP1 UBTF UCHL1 UFSP2 UGDH UHRF1 UHRF2 UQCRC2 USP5 USP8 USP9X VCPIP1 VDAC2 VDAC3 VPS41 VPS4A VRK1 WBP11 WDHD1 WDR1 WDR70 WIPI2 WIZ XPR1 XRN2 XXYLT1 YARS1 YES1 YLPM1 ZBTB17 ZC2HC1A ZC3H8 ZCCHC9 ZEB2 ZFHX4 ZKSCAN1 ZNF12 ZNF316 ZNF445 ZNF462 ZNF512B ZNF516 ZNF787 ZNRD2 ZYX

Column: Table_1.XLSX-Table_S2-Neurospheres
Genes (884): AARS1 AATF ABLIM1 ACIN1 ACLY ACOX1 ACTC1 ACTG1 ACTN4 ACTR3 ACYP1 ADAM9 ADD2 ADNP ADPRS ADSL AGO1 AGPAT5 AHSA1 AIMP1 AK2 AK4 AKAP12 AKAP8L ALDH7A1 ANKFY1 ANP32E ANTXR1 ANXA1 ANXA11 ANXA2 ANXA5 ANXA6 APEH APMAP ARFGAP3 ARHGEF18 ARID3B ARL3 ARMCX3 ARPC1A ARPC1B ARRB1 ASAH1 ASH2L ASPSCR1 ATAD1 ATAT1 ATE1 ATG16L1 ATG2B ATG3 ATG4B ATP5F1B ATP5F1E ATP5PO ATRX ATXN2 B3GAT3 B3GLCT BAG4 BASP1 BAZ1A BCKDHB BLMH BMP1 BMS1 BPGM BPTF BRD1 BTF3 BTF3L4 BUB1B C19orf53 C3orf38 CAB39 CACHD1 CACYBP CADPS2 CALR CAMK2D CAND1 CAPN2 CAPZB CAST CAT CBS CBX2 CCDC50 CCDC59 CCT2 CCT7 CD59 CDC73 CENPH CENPV CFDP1 CHAC2 CHAF1A CHAF1B CHD8 CHKB CHML CHORDC1 CIP2A CIRBP CISD2 CKAP2 CKAP4 CLASP1 CLIC1 CLSPN CLTC CLU CMBL CNDP2 CNOT3 COG4 COG6 COL1A1 COL3A1 COLGALT2 COMMD7 COMMD9 COPB2 COPG1 COPS3 CORO1B COTL1 COX4I1 COX5B CPNE2 CRABP1 CRABP2 CRACD CRB2 CRK CRTAP CRTC1 CRYZ CRYZL1 CSNK1E CSNK1G3 CSNK2A2 CSRP1 CSRP2 CTCF CTDSPL2 CTH CTNNA1 CTNNB1 CTNND2 CUL7 CWC15 CXADR CYCS DAP3 DBI DBN1 DBX1 DCLK2 DCP1B DCTN2 DCX DDB1 DDT DDX20 DDX24 DDX5 DECR1 DEK DENND11 DERA DERL2 DGCR8 DGKZ DHFR DHX15 DHX57 DIABLO DIPK2A DKC1 DLAT DLGAP4 DNAJA1 DNAJA2 DNAJB1 DNAJB11 DNAJB2 DNAJB4 DNAJC10 DNAJC11 DNAJC2 DNAJC3 DNAJC7 DNAJC8 DNMBP DNMT1 DNMT3A DNMT3B DNTTIP2 DOCK11 DRAP1 EARS2 EEA1 EEF1B2 EEF1E1 EEF2 EFNB1 EHD4 EI24 EIF2B2 EIF2B4 EIF3A EIF3G EIF4A2 EIF4B EIF4EBP1 EIF4G3 EIF4H EIF5 EIF5A ELAVL4 ELOB EMC1 EMC2 EML4 EMSY ENAH ENSA EPB41 EPB41L2 EPHA2 ERBB2 ERGIC1 ERI3 ERP29 ERP44 ESS2 ETFDH EXOC1 F11R FABP5 FADD FAH FAM107B FAM117B FAM133B FANCD2 FANCI FAS FAT4 FAU FBH1 FBLN1 FBXW11 FEN1 FKBP3 FKBP4 FLII FLNC FOXRED1 FSCN1 FST FTO FUBP1 FUS GANAB GATB GBA1 GBE1 GCC2 GCSH GDI2 GEMIN2 GFPT1 GFRA1 GFUS GGCT GIGYF2 GINS2 GIT1 GLDC GLI2 GLOD4 GMFB GMPPB GMPR2 GNAI3 GNL1 GNPAT GOLM1 GPM6B GPR180 GPX4 GRHPR GRN GSK3A GSN GSPT1 GSR GTF2B GTF2I GTF3C3 H1-10 H1-2 H1-3 H1-4 H1-5 H2AC18 H2BC21 HADHB HARS1 HARS2 HDAC1 HDGF HELLS HEXB HIKESHI HINT1 HIRIP3 HK1 HMGB2 HMGB3 HMGN1 HMGN2 HMGN3 HMOX2 HNRNPA3 HNRNPD HNRNPDL HNRNPM HNRNPUL1 HOXB8 HPCAL1 HPF1 HPRT1 HSD17B10 HSD17B4 HSP90AA1 HSP90AB1 HSP90B1 HSPA1B HSPA4L HSPA5 HSPA8 HSPA9 HSPB1 HSPD1 HSPH1 HUWE1 HYOU1 IARS1 IDH3A IFIT5 IGF1R IGF2R ILF2 ING1 ING4 INS IPO5 IQGAP1 IRF2BPL ISYNA1 ITGB8 JPT1 KARS1 KCTD12 KDM3B KIAA1143 KIF11 KIF15 KIF21A KIF23 KIF3A KIF3B KIF5C KNTC1 KPNA1 KPNA2 KYAT1 LAMC1 LAMP1 LARP4 LARP4B LCMT1 LDB1 LGALS1 LIG1 LIMA1 LIMS1 LMAN1 LONP1 LPL LRIG1 LRP1 LRRC59 LRRN1 LSAMP LSM14B LTA4H LTBP1 LUC7L2 LXN MAGED1 MAGED2 MAGED4 MANF MAP1B MAP2 MAP2K1 MAP4K4 MAPK10 MARCKS MARK3 MASTL MAT2B MCM4 MCM6 ME2 MEAF6 MEGF10 METTL3 MFAP1 MOV10 MPHOSPH10 MPI MRPL11 MRPL19 MRPL41 MRPL49 MRPS10 MRPS22 MRPS23 MRPS26 MRPS27 MRPS31 MRPS5 MRTO4 MSH2 MSH6 MSRB2 MTAP MTIF3 MTMR3 MTREX MTTP MTX2 MYH10 MYH9 MYL6 MYLK MYO9B MYOF NACA NAP1L1 NASP NBAS NBEA NCAM1 NCAPH NDNF NDRG3 NDUFA10 NDUFAF1 NDUFB11 NDUFB3 NDUFB5 NDUFB7 NEDD8-MDP1 NEFL NELFA NEO1 NFXL1 NGLY1 NHLRC2 NIBAN2 NISCH NME1 NME2 NMT1 NOL7 NOP53 NRDC NRP2 NSD2 NSDHL NT5DC2 NTPCR NUB1 NUCLEOLIN NUDT21 NUDT4 NUF2 NUMA1 NUP214 NUP54 NUP85 NUP98 NUSAP1 NVL NXF1 OAT OGA OGT OS9 OSBP OSBPL1A OXSR1 P3H1 P3H3 P4HA1 P4HB PACSIN2 PAICS PAK2 PALM PARVA PAX6 PBRM1 PBXIP1 PCBP1 PCBP2 PCLAF PDAP1 PDCD10 PDCD5 PDIA3 PDIA4 PDIA6 PEBP1 PEX19 PFDN6 PFKM PGP PHB1 PHF3 PHIP PHPT1 PI4K2A PIH1D1 PIK3C2B PIK3C3 PIMREG PIN4 PITPNA PITPNB PITPNM1 PKN2 PLAA PLEKHA5 PLEKHA7 PLIN3 PLOD1 PLOD3 PLS3 PNN PNPO POGLUT1 POLA1 POLE POLE4 POLR2A POLR2G POLR2J POP1 POTEI PPA1 PPA2 PPIB PPID PPIE PPIH PPIL3 PPM1G PPP1R14B PPP2CA PPP2R3A PPP2R5C PPP6R3 PRDX2 PRDX4 PRDX5 PRIM2 PRKAR1A PRKDC PRPF6 PRRC2B PRRC2C PSIP1 PSMA4 PSMC6 PSMD1 PSMD10 PSMD8 PSME1 PSME3 PSME3IP1 PSMG1 PTCD3 PTGR1 PTK7 PTMA PTMS PTP4A2 PTPA PUDP PUF60 PURA PYM1 QPRT RAB14 RAB18 RAB1A RAB21 RAB23 RAB32 RAB39B RAB7A RABGEF1 RAD21 RAD23B RAE1 RANBP3 RAP2B RBMS1 RCOR3 RELCH REXO2 RFC1 RHOC RHOG RIC8A RIC8B RIF1 RIPK1 RMDN3 RND3 RNF25 RNH1 RNMT RNPEP RNPS1 RP2 RPA1 RPAP3 RPL10A RPL12 RPL15 RPL17 RPL18 RPL18A RPL21 RPL23A RPL26 RPL29 RPL30 RPL35A RPL36AL RPL37 RPL38 RPL4 RPL5 RPL6 RPL7 RPLP2 RPN1 RPRD1B RPS10 RPS12 RPS13 RPS16 RPS25 RPS27A RPS4Y1 RPS5 RPS6 RPS7 RPS8 RPS9 RRM2 RRM2B RRS1 RSF1 RTF2 S100A11 S100A13 S100B SACM1L SACS SAE1 SAFB SALL4 SAP30 SARS2 SBDS SCAF11 SCAMP1 SCAMP3 SCCPDH SCFD1 SCUBE3 SDCBP SDF2 SEC24D SEC31A SELENOK SENP1 SEPTIN10 SEPTIN3 SEPTIN5 SEPTIN9 SERBP1 SERPINH1 SF3A2 SGF29 SGO2 SGPL1 SH3BGRL SHMT2 SHROOM2 SKIC2 SKIC3 SKP1 SLAIN1 SLC25A10 SLC25A4 SLC3A2 SLC4A2 SLC5A3 SMAP1 SMARCA5 SMARCAL1 SMARCE1 SMC1A SMC2 SMC3 SMC4 SMTN SNRNP200 SNRPA SNRPD2 SOD1 SON SPAG5 SPARC SPATS2L SPCS1 SPOUT1 SQLE SQSTM1 SRGAP2 SRP68 SRPRB SRRM1 SRRM2 SSBP2 SSBP3 SSRP1 STAG2 STAT3 STIM2 STK39 STMN1 STOML2 STRBP STX12 STXBP4 SUB1 SUCLA2 SUCLG1 SUGP1 SUMO2 SYNE2 TACC2 TACC3 TADA3 TAGLN TALDO1 TBCA TBL1XR1 TBL2 TCEA1 TECR TFG TFRC TGFB1I1 THOC1 THOP1 TIGAR TIMM10 TLE1 TLN1 TM9SF3 TMA16 TMA7 TMED10 TMEM263 TMPO TMSB15A TMT1A TMX1 TOM1 TOMM40 TOP2A TOX TP53 TPI1 TPM3 TPM4 TPR TPX2 TRIM13 TRIM2 TRIM24 TRIM25 TRIM3 TRIM32 TRIM33 TRIP12 TRMT5 TRO TSLIG3A TSN TSNAX TTC28 TTC38 TUBA1B TUBA1C TUBB2B TUBG1 TUFT1 TUT4 TXN U2SURP UAP1 UBA1 UBA2 UBAP2L UBE2F UBE2G1 UBE2I UBE2L3 UBE2M UBE2N UBLCP1 UBQLN1 UBTF UGDH UHRF1 UPF3A USP5 USP9X VASP VDAC2 VDAC3 VPS4A VRK1 WDHD1 WDR1 WDR70 WDR77 WIPI2 XPR1 XRN2 XXYLT1 YARS1 YES1 YKT6 YLPM1 ZBTB17 ZC3H8 ZEB2 ZFHX4 ZKSCAN1 ZMYM3 ZNF445 ZNF512B ZNF516 ZNF609 ZNF787 ZPR1 ZYX

Column: Table_1.XLSX-Table_S5-Neurospheres
Genes (37): ACTB AFG2A ASNS ASPM BUB1B CTCF CTNNB1 DKC1 EFTUD2 EMG1 ERCC2 EXOSC3 FTO GMPPB HMGB3 KIF11 KIF5C KNL1 MCM4 MECP2 MED17 MKI67 NBN NHEJ1 NSDHL PCLO PHGDH PRKDC RAB3GAP2 RAD50 RNASEH2A SMAD4 SOX3 SPAG5 TUBG1 VPS53 ZEB2

Column: Table_1.XLSX-Table_S6-NEURONS
Genes (1726): AAK1 AARS1 AASS ABCD3 ABCE1 ABHD11 ABL1 ABLIM1 ABLIM2 ABR ACADVL ACIN1 ACOT7 ACSL3 ACTL6A ACTN1 ACTN4 ACYP1 ACYP2 ADA ADAMTS3 ADD1 ADD2 ADD3 ADGRL1 ADH5 ADNP ADPRS AFAP1 AFDN AGFG1 AGK AGPS AHCYL2 AHNAK AIMP2 AK1 AK2 AK3 AK4 AK5 AKAP12 AKAP17A AKAP8 AKR1B1 AKT1S1 AKT3 ALAD ALB ALCAM ALDH18A1 ALDH1A1 ALDH5A1 ALDH7A1 ALDOA ALDOC ALG5 ALYREF AMPD2 AMPH ANAPC1 ANAPC5 ANGPTL2 ANK2 ANK3 ANKMY2 ANKRD11 ANKRD13D ANKRD50 ANKS1B ANXA6 AP1B1 AP1G1 AP1M1 AP2B1 AP3B1 AP3M2 APAF1 APBA1 APBB1 APBB2 APC APEH API5 APLP1 APOE APOOL APP APRT ARFGEF1 ARG2 ARHGAP12 ARHGAP17 ARHGAP21 ARHGAP33 ARHGAP5 ARHGDIA ARHGEF1 ARHGEF18 ARID1B ARID5B ARK2N ARL8A ARMC8 ARMC9 ARPC5 ARPIN ARPP19 ASAP1 ASCC3 ASL ASPH ASRGL1 ASS1 ASTN1 ATG12 ATIC ATM ATP1A2 ATP2A2 ATP2B1 ATP2B2 ATP5F1B ATP6V1A ATP6V1B2 ATP6V1G2 ATP7B ATP8A1 ATRN ATXN2L ATXN3 BASP1 BAZ1B BAZ2B BCAR1 BCCIP BCL7A BCL9 BCLAF1 BCOR BDH2 BHMT BICD1 BIN1 BLMH BOD1L1 BOLA2 BORCS7 BRAP BRD1 BRD2 BRD3 BRINP1 BRIX1 BRSK1 BSDC1 BSN BTBD8 BTF3 BTF3L4 BUD31 C1orf174 C1orf52 C2CD2L C5orf24 C9orf78 CA2 CAB39 CAB39L CACNA1B CACTIN CAD CADM2 CADM3 CADM4 CADPS2 CALB1 CALB2 CALD1 CALM1 CALR CAMK2G CAMK4 CAMLG CAMSAP1 CAMSAP2 CAPN2 CAPRIN1 CAPZA2 CARM1 CARMIL1 CARS1 CASKIN1 CAST CAT CBR1 CBS CBX2 CBX5 CCAR2 CCDC12 CCDC124 CCDC184 CCDC47 CCDC50 CCDC88A CCDC92 CCDC93 CCNK CCNL1 CCNL2 CCP110 CCT3 CCT5 CCT6A CCT7 CCT8 CD44 CD46 CDC42EP4 CDH13 CDH2 CDK1 CDK11B CDK9 CDKN1B CDO1 CDV3 CEBPZ CELF1 CELF4 CELSR3 CENPV CEP170 CEP170B CEP43 CEP85 CETN2 CFAP298 CFAP36 CFDP1 CHCHD2 CHCHD3 CHD4 CHD8 CHEK2 CHERP CHGA CHGB CHID1 CHL1 CHMP1A CHMP1B CHMP2A CHMP2B CHMP4B CHMP5 CHMP7 CHTOP CIRBP CKMT1A CLASP2 CLASRP CLCC1 CLINT1 CLIP1 CLIP2 CLN5 CLNS1A CLPB CLSTN3 CLTB CLU CMBL CMTR1 CNDP2 CNKSR2 CNN3 CNOT1 CNOT3 CNPY4 CNRIP1 CNTN1 CNTNAP2 CNTNAP5 COA4 COA6 COG2 COG4 COG5 COG7 COL14A1 COL1A1 COL3A1 COL6A1 COL6A3 COPB1 COPS5 COPZ1 COQ9 COTL1 COX17 COX6B1 CPLX2 CPNE1 CPNE3 CPSF3 CPSF4 CPSF6 CPT2 CRACD CRK CRMP1 CRTAC1 CRTC1 CSE1L CSNK1D CSNK2A2 CSPG5 CSTB CSTF1 CTBP1 CTCF CTDP1 CTH CTNNB1 CTNND1 CTPS1 CTPS2 CTR9 CTSA CTSB CTSD CTTN CTTNBP2 CUL5 CUTA CWF19L1 CXADR CXorf38 CYB5R3 CYBC1 CYCS CYRIB CZIB DAB2IP DACT3 DAG1 DAP3 DAZAP1 DBI DBNL DCC DCHS1 DCTN2 DCUN1D5 DCX DDAH1 DDAH2 DDHD1 DDOST DDRGK1 DDT DDX1 DDX17 DDX18 DDX24 DDX39A DDX39B DDX3Y DDX46 DDX47 DDX51 DECR1 DEK DENND4B DERA DFFA DHRS7 DHX15 DHX16 DHX9 DIABLO DIAPH1 DIDO1 DIP2C DIRAS1 DIS3 DKC1 DLAT DLG3 DMTN DMXL2 DNAJB14 DNAJB6 DNAJC3 DNAJC6 DNAJC8 DNM1 DNM2 DNM3 DOCK1 DOCK3 DOCK7 DOP1B DPH6 DPM1 DPP10 DPP3 DPY30 DPYSL2 DPYSL5 DR1 DRG2 DST DTD1 DTNA DYNC1H1 DYNC1I1 DYNC1LI2 DYNLL2 DYNLRB1 ECI2 EDF1 EEA1 EED EEF1G EEF2 EFHD2 EFTUD2 EGLN1 EHBP1 EHD1 EHMT1 EI24 EIF2B3 EIF3A EIF3B EIF3D EIF3F EIF3G EIF3H EIF3L EIF3M EIF4B EIF4EBP1 EIF4EBP2 EIF4ENIF1 EIF4G3 EIF5 ELAVL1 ELAVL2 ELP2 EMC1 EMILIN1 ENAH ENO1 ENO2 ENOPH1 ENSA EP400 EPB41L1 EPB41L2 EPB41L3 EPDR1 EPHA4 EPHA5 EPHB1 EPHB3 EPN1 EPRS1 EPS15L1 ERC1 ERGIC1 ERLIN1 ERLIN2 ERO1A ERP29 ESYT1 ETFA EVI5L EVL EXOC4 EXOSC6 EXOSC7 EZR FABP3 FABP5 FAHD1 FAM110B FAM117B FAM120A FAM120C FAM168B FARP1 FASN FASTKD5 FAT3 FBL FBN1 FBXO21 FBXO22 FBXO42 FDFT1 FDPS FDXR FEN1 FGD1 FGFBP3 FIG4 FKBP1A FKBP2 FKBP3 FKBP4 FKBP5 FKBP7 FLNC FMN2 FMNL3 FN1 FNBP1L FNDC3A FRMD4A FRY FSTL5 FTO FUBP1 FYTTD1 GAB1 GABARAP GABARAPL2 GABBR1 GABPA GABRA3 GALNT2 GAP43 GATAD2B GATM GBA1 GCN1 GCSH GDAP1L1 GDI1 GDI2 GEMIN2 GEMIN5 GFAP GFRA1 GFRA2 GGA1 GGCT GGH GIGYF2 GLB1 GLE1 GLOD4 GLRX GLS GLUD1 GMIP GMPR GMPS GNAI3 GNG4 GNPAT GOLGA1 GOLM1 GON7 GOSR1 GOT1 GPHN GPI GPRASP2 GPRIN1 GPRIN3 GPS1 GPX1 GRAMD1A GRB2 GREM1 GRIPAP1 GSN GSS GSTA4 GSTO1 GTF2B GTF2F1 GTF2I GTF3C1 GTF3C2 GTF3C3 GTF3C4 GTPBP1 GTPBP6 GUCY1B1 GUK1 H1-0 H1-10 H1-3 H2AC4 H2AX H2AZ2 H3C1 HABP4 HADH HAGH HARS1 HAT1 HAUS5 HBB HCFC1 HDAC4 HDHD2 HDLBP HEATR6 HEBP2 HECTD1 HECW1 HERC2 HEXIM1 HIBADH HK1 HM13 HMGA1 HMGA2 HMGB1 HMGB3 HMGCL HNRNPA1 HNRNPC HNRNPD HNRNPH1 HNRNPL HNRNPLL HNRNPM HNRNPR HNRNPU HNRNPUL1 HP1BP3 HPCAL4 HPRT1 HPX HSBP1 HSD17B10 HSD17B12 HSP90AA1 HSPA13 HSPA14 HSPA1B HSPD1 HSPE1 HUWE1 HYOU1 IARS1 IARS2 IFIT1 IFIT2 IFIT5 IFT140 IGF1R IGF2BP1 IGF2BP2 IGF2BP3 IGF2R IGSF3 IKBIP IKBKB ILK ILKAP IMPA1 INA INIP INPPL1 INTS11 INTS2 IPO11 IPO7 IPO9 IQGAP3 IQSEC1 IQSEC2 IRF2BP2 ISCA2 ISCU ISG15 ISLR2 ISOC1 IST1 ITSN1 IWS1 JAK2 JMJD7 JPT1 KATNAL1 KAZN KCTD8 KDM1A KDM3A KDM4B KDM5B KDM5C KDM6A KGD4 KIAA0513 KIAA1143 KIDINS220 KIF1A KIF1B KIF21B KIF3A KIF3B KIF3C KIF4A KIF5A KIF5B KLC1 KLHL13 KPNA1 KPNA2 KPNA6 KPNB1 KTN1 KYAT3 L1CAM LANCL1 LAP3 LARP1 LARP4B LARS1 LASP1 LBR LDHA LDHB LEO1 LETM1 LGALS3 LHPP LIG1 LIG3 LIMA1 LIMCH1 LIMD2 LIN28A LIN7C LINGO1 LMAN1 LMCD1 LMNA LMNB1 LMTK3 LONP1 LONRF2 LRCH1 LRP1 LRPAP1 LRPPRC LRRC4B LRRFIP1 LRRFIP2 LSM14A LSM14B LSM2 LTA4H LUC7L2 LYAR LYSMD1 LZTFL1 LZTS1 MACF1 MACROD1 MACROH2A1 MAD1L1 MADD MAGED1 MAGI1 MAGOHB MALT1 MANF MAOA MAP1A MAP1B MAP1LC3B2 MAP2 MAP4 MAP4K3 MAP6 MAP7 MAP7D1 MAP7D2 MAPK8IP1 MAPRE1 MAPT MARF1 MARK4 MASTL MAZ MCM2 MCM3 MCM5 MCM6 MCM7 MCRIP1 MDH1 MDN1 ME1 ME2 MED1 MED18 MED30 MEGF9 MEMO1 METTL16 MFAP1 MIA3 MICAL1 MICAL3 MID1 MIEF1 MIEN1 MIF MINPP1 MKI67 MLLT1 MLLT11 MMAB MMP15 MON2 MPI MPPED2 MRC2 MRPL15 MRPL19 MRPL39 MRPL48 MRPL58 MRPS23 MRPS5 MSH2 MSH6 MSI1 MSL3 MSN MSRA MT1X MT3 MTA1 MTCH2 MTCL2 MTCL3 MTDH MTHFD1 MTMR12 MTMR14 MTOR MTREX MTSS2 MTURN MTX3 MX1 MXRA7 MYBBP1A MYDGF MYH10 MYH3 MYH9 MYO1B MYO6 MYO9B NAA10 NAA16 NAA50 NAP1L5 NAPB NARS1 NASP NAV1 NAV3 NAXE NBEA NCAM1 NCAPG NCAPH NCBP1 NCKAP1 NCLN NCOR1 NCS1 NDNF NDRG2 NDRG4 NDUFA11 NECAP1 NECTIN1 NEDD8 NEFL NEFM NEK9 NELFE NEMF NEO1 NES NEXN NFASC NFKB1 NHERF1 NHERF2 NIF3L1 NIPSNAP1 NKIRAS1 NLN NME1 NME4 NMT1 NMT2 NOC2L NOC3L NOL9 NONO NOP10 NOP56 NOP58 NOS1AP NOVA1 NPC2 NPEPPS NPM1 NRCAM NRP2 NRXN1 NRXN2 NRXN3 NSF NSFL1C NSG2 NSMCE2 NSUN2 NTM NTMT1 NTRK2 NUBPL NUCB1 NUCB2 NUDCD3 NUDT11 NUDT16L1 NUDT5 NUFIP2 NUMA1 NUP133 NUP155 NUP188 NUP205 NUP210 NUP37 NUP54 NUP85 NUP93 NUP98 NUTF2 NVL NXF1 NXN OBI1 OBSL1 OCRL OPA1 OPCML ORC2 OSBPL1A OSBPL3 OSTM1 OXCT1 OXR1 P4HA2 PA2G4 PABPC1 PABPC4 PACS1 PAICS PAK1 PAK2 PAK3 PAK4 PALM PALM2AKAP2 PALMD PAM PARK7 PARP1 PAWR PAX2 PBK PBRM1 PCBD1 PCDH1 PCDH10 PCDH9 PCDHB8 PCDHGB6 PCDHGC3 PCLO PCNP PCP4 PCSK1N PDAP1 PDCD10 PDCD11 PDCD5 PDCD6IP PDCL3 PDE4DIP PDE6D PDK1 PDLIM1 PDLIM3 PDLIM5 PDPR PDS5A PDXDC1 PDZRN4 PEA15 PEBP1 PELP1 PEX19 PEX5 PFDN1 PFDN2 PFDN4 PFDN5 PFDN6 PFKM PFKP PFN1 PFN2 PGAM1 PGAM5 PGGT1B PGM1 PGM2L1 PGPEP1 PGRMC1 PHACTR4 PHB1 PHF10 PHF3 PHF6 PHGDH PHIP PHLDA1 PHLDB1 PHRF1 PHYHIPL PICALM PIKFYVE PIN4 PIP4K2B PIP5K1A PITPNB PJA1 PJA2 PKIA PKIG PKM PKN2 PLAA PLCB1 PLCB4 PLCD1 PLCXD3 PLD3 PLEC PLEKHA6 PLEKHO1 PLIN3 PLS3 PMS2 PMVK PNKP PNN PODXL2 POLR2A POLR2G POLR2M POLR3A POLR3E POP1 POR POSTN POU3F2 PPFIBP1 PPIB PPIG PPIL4 PPIP5K2 PPP1CA PPP1R12A PPP1R12B PPP1R14B PPP1R18 PPP1R1A PPP1R2 PPP1R9A PPP1R9B PPP2R1B PPP2R2D PPP2R3A PPP2R5B PPP2R5C PPP3R1 PPP4R3A PPP5C PPP6R2 PPT1 PRC1 PRDM2 PRDX2 PRDX3 PRDX4 PRDX5 PREPL PRICKLE2 PRKAB2 PRKACA PRKACB PRKAR2B PRKCA PRKCE PRKCSH PRKD1 PRKDC PRP4K PRPF19 PRPF31 PRPF38A PRPF38B PRPF4 PRPF40A PRPF6 PRPF8 PRR36 PRRC2A PRRC2B PRRC2C PRXL2B PSD PSD2 PSMA1 PSMA2 PSMA3 PSMA4 PSMA6 PSMA7 PSMC2 PSMC3 PSMC4 PSMD1 PSMD13 PSMD2 PSMD3 PSMD6 PSME1 PSME3IP1 PSMF1 PSPH PTGES2 PTMA PTMS PTPA PTPN1 PTPN12 PTPN5 PTPN9 PTPRD PTPRE PTPRF PTPRS PTRH2 PTS PUDP PUF60 PUM2 PYGO1 PYM1 QKI QPRT RAB13 RAB21 RAB22A RAB39A RAB3GAP2 RAB5A RAB5B RAB6B RAB8A RABEP1 RABGAP1L RABGEF1 RABL3 RABL6 RACK1 RAD23A RAD50 RALY RALYL RAN RANBP1 RANBP2 RANBP3 RAP1GAP RAPGEF1 RAPGEF2 RAPGEF4 RB1CC1 RBFOX2 RBM12B RBM15 RBM25 RBM28 RBM33 RBM39 RBP1 RBX1 RCAN1 RCC1 RCC2 RCL1 RDX RECQL REEP2 REEP5 RELCH RELN RFC2 RFC4 RFC5 RFTN1 RHOG RIDA RIMS1 RIMS3 RING1 RLF RLIM RND3 RNF20 RNF214 RNPS1 RO60 ROBO1 ROBO2 RPA1 RPAP1 RPL10 RPL11 RPL14 RPL15 RPL18A RPL19 RPL23 RPL24 RPL27A RPL28 RPL30 RPL32 RPL4 RPL7 RPL8 RPL9 RPLP0 RPN1 RPN2 RPRD1B RPS16 RPS17 RPS18 RPS19 RPS2 RPS21 RPS26 RPS27A RPS3 RPS5 RPS6 RPS6KA4 RPS6KB1 RPS7 RPS8 RPS9 RPSA RRBP1 RRM1 RRP12 RRP9 RSL1D1 RSU1 RTCB RTL8C RTN4 RTN4R RTRAF RUSC2 RUVBL1 RUVBL2 RYBP S100A11 S100A13 S100B SACM1L SACS SAE1 SALL1 SALL2 SAP18 SARM1 SARNP SC5D SCAMP4 SCD SCG2 SCG3 SCN2A SCOC SCYL2 SDC3 SEC11A SEC16A SEC22B SEC62 SEC63 SEH1L SEL1L SEMA6D SEMA7A SENP3 SEPHS1 SEPTIN3 SEPTIN6 SEPTIN7 SEPTIN9 SERBP1 SERPINB6 SERPINB9 SERPINI1 SETD3 SETMAR SF3A1 SFPQ SGPL1 SGTB SH3BGRL SH3BGRL2 SH3BGRL3 SH3GL1 SH3GLB2 SH3KBP1 SH3PXD2A SH3PXD2B SHANK2 SHC3 SHF SHMT2 SHROOM2 SHTN1 SIAE SIN3A SIPA1L1 SIRPA SIRT2 SKIC2 SKIC3 SKIC8 SLAIN2 SLC16A1 SLC1A3 SLC25A1 SLC25A24 SLC25A3 SLC25A6 SLC39A7 SLC3A2 SLC4A1AP SLC4A4 SLC8A1 SLU7 SMAP2 SMARCA4 SMARCA5 SMARCC2 SMARCD1 SMARCD3 SMC1A SMC2 SMC3 SMC4 SMG1 SMG8 SMN1 SMNDC1 SMPD4 SMYD3 SNAP25 SNAP29 SNAP91 SNCA SNCB SNCG SND1 SNPH SNRNP200 SNRNP40 SNRPA SNRPC SNU13 SNW1 SOD1 SORBS1 SOWAHC SP3 SPAG7 SPAG9 SPART SPAST SPCS3 SPDL1 SPECC1 SPEN SPON1 SPTAN1 SPTBN1 SQSTM1 SRBD1 SRCIN1 SREBF2 SRFBP1 SRGAP2 SRM SRP14 SRP19 SRP72 SRPK1 SRPRA SRPRB SRRM1 SRRM2 SRRT SRSF1 SRSF2 SRSF3 SRSF4 SRSF6 SRSF7 SSB SSRP1 STAG1 STAG2 STAM STAM2 STAT1 STAU1 STAU2 STIM1 STIP1 STK38L STMN1 STMN2 STMN3 STMN4 STOML2 STOX2 STRN STT3A STX18 STX1B STX7 STXBP1 STXBP3 SUB1 SUCLG2 SULT4A1 SUMO2 SUMO3 SUPT16H SUPT5H SUPT6H SUPV3L1 SURF1 SUV39H2 SYAP1 SYMPK SYN1 SYN2 SYNE1 SYNE2 SYNM SYNRG SYP SYT11 SYT4 SYT6 SZRD1 TAB3 TACC2 TACR1 TAGLN TAGLN2 TAGLN3 TALDO1 TANC2 TARDBP TARS1 TATDN1 TBCA TBCE TBPL1 TCAF1 TCEAL2 TCP1 TECPR1 TENM1 TENM2 TES TEX10 TEX2 TF TFG THOC1 THRAP3 TIMM44 TIMM8A TIMP2 TJP2 TLN2 TM9SF1 TMA7 TMED10 TMED4 TMED5 TMED7 TMED8 TMEM11 TMEM201 TMEM263 TMEM97 TMLHE TMOD2 TMSB10 TMSB15A TMSB4X TMX1 TMX2 TNC TNIK TNPO1 TNPO3 TNRC6C TOLLIP TOM1 TOM1L2 TOMM22 TOP1 TOP2A TOR1AIP1 TOX4 TP53I3 TPD52 TPD52L2 TPI1 TPM1 TPM2 TPM3 TPM4 TPP1 TPPP TPPP3 TRA2A TRAM1 TRAPPC3 TRIM2 TRIM28 TRIM36 TRIM71 TRIO TRIP11 TRIR TRMT1 TRMT10C TRRAP TSC2 TSC22D1 TSC22D2 TSC22D3 TSLIG3A TSLIG3B TTBK1 TTC1 TTC19 TUB TUBA4A TUBB4A TUFM TVP23B TWF2 TXN TXN2 TXNDC12 TXNRD1 U2SURP UBA2 UBA6 UBAP1 UBAP2 UBAP2L UBE2C UBE2N UBE2R2 UBE2S UBE2V1 UBE2V2 UBFD1 UBLCP1 UBQLN2 UBQLN4 UBR3 UBR4 UBXN6 UCHL1 UFM1 UMPS UPF1 UPF3B USP10 USP35 USP39 USP7 USP8 USP9X UTP4 VAC14 VAMP2 VAPA VAPB VARS1 VAT1 VAT1L VBP1 VCAN VCL VDAC2 VIM VIPAS39 VPS13A VPS26C VPS35 VPS35L VPS4B VRK1 VSNL1 VTI1A VWA5A WASF1 WASF3 WASHC5 WBP11 WBP2 WBP4 WDR12 WDR13 WDR18 WDR3 WDR44 WDR45B WDR47 WDR77 WIPF2 WNK3 WNT3 WTAP XPO1 XPO4 XPO5 XPOT XRCC5 XRCC6 YARS1 YBX3 YJU2 YLPM1 YTHDC2 YTHDF3 YWHAB YWHAE YWHAG YWHAQ YWHAZ YY1 ZC2HC1A ZC3H11A ZC3H14 ZC3H15 ZC3H18 ZC3H4 ZC3HAV1L ZC3HC1 ZCCHC17 ZDHHC18 ZFAND6 ZFP91 ZFR ZFYVE9 ZMYND11 ZNF219 ZNF24 ZNF280C ZNF281 ZNF423 ZNF516 ZNF521 ZNF532 ZNF574 ZNF638 ZNF660 ZNF711 ZRANB2 ZSCAN18 ZW10 ZYX

Column: Table_1.XLSX-Table_S9-NEURONS
Genes (37): APP BSN CDH13 CPLX2 EPHB1 EPHB3 LRRC4B NCS1 NECTIN1 NRXN1 NRXN2 NRXN3 PCLO SEPTIN3 SEPTIN9 SHANK2 SNAP25 SNAP29 SNAP91 SNCA SNCB SNCG SNPH STX18 STX1B STX7 STXBP1 STXBP3 SYAP1 SYN1 SYN2 SYP SYT11 SYT4 SYT6 TRIO VAMP2
